Paper: PMC4458048
Gene lists read by software from the paper's tables and supplementary files (Rummagene). Names were converted to human gene symbols, whatever the organism studied; row order is not kept.

Column: 12864_2015_1677_MOESM3_ESM.docx-0-Ensembl_Sea_lamprey_Liu_et_al_2013
Genes (21): ABCA1 ABCA12 ABCA2 ABCA3 ABCA5 ABCB10 ABCB11 ABCB4 ABCB5 ABCB6 ABCB8 ABCB9 ABCC3 ABCC4 ABCD2 ABCD4 ABCE1 ABCF1 ABCF2 ABCG2 ABCG4

Column: 12864_2015_1677_MOESM3_ESM.docx-0-Concatenation_of_SL_and_JL_This_study
Genes (28): ABCA12 ABCA2 ABCA3 ABCA4 ABCA5 ABCB1 ABCB10 ABCB11 ABCB5 ABCB6 ABCB7 ABCB8 ABCB9 ABCC1 ABCC10 ABCC2 ABCC4 ABCC5 ABCC8 ABCC9 ABCD2 ABCD3 ABCD4 ABCE1 ABCF1 ABCF2 ABCF3 ABCG4

Column: 12864_2015_1677_MOESM7_ESM.xlsx-ABCA-Gene_symbol
Genes (11): ABCA1 ABCA10 ABCA12 ABCA13 ABCA2 ABCA3 ABCA5 ABCA6 ABCA7 ABCA8 ABCA9

Column: 12864_2015_1677_MOESM7_ESM.xlsx-ABCB-Gene_symbol
Genes (9): ABCB1 ABCB10 ABCB11 ABCB4 ABCB5 ABCB6 ABCB7 ABCB8 ABCB9

Column: 12864_2015_1677_MOESM7_ESM.xlsx-ABCC-Gene_symbol
Genes (11): ABCC1 ABCC10 ABCC11 ABCC12 ABCC2 ABCC3 ABCC4 ABCC5 ABCC6 ABCC8 ABCC9

Column: 12864_2015_1677_MOESM7_ESM.xlsx-ABCG-Gene_symbol
Genes (5): ABCG1 ABCG2 ABCG4 ABCG5 ABCG8

Column: 12864_2015_1677_MOESM6_ESM.xlsx-ABC-expression-RPM-Gene; 12864_2015_1677_MOESM6_ESM.xlsx-ABC-expression-Log2-transform-Gene
Genes (29): ABCA12 ABCA2 ABCA3 ABCA4 ABCA5 ABCB1 ABCB10 ABCB11 ABCB5 ABCB6 ABCB7 ABCB8 ABCB9 ABCC1 ABCC10 ABCC2 ABCC4 ABCC5 ABCC8 ABCC9 ABCD2 ABCD3 ABCD4 ABCE1 ABCF1 ABCF2 ABCF3 ABCG4 CFTR

Column: 12864_2015_1677_MOESM6_ESM.xlsx-expression-of-immunity-genes-Gene
Genes (31): ABCA12 ABCA2 ABCA3 ABCA4 ABCA5 ABCB1 ABCB10 ABCB11 ABCB5 ABCB6 ABCB7 ABCB8 ABCB9 ABCC1 ABCC10 ABCC2 ABCC4 ABCC5 ABCC8 ABCC9 ABCD2 ABCD3 ABCD4 ABCE1 ABCF1 ABCF2 ABCF3 ABCG4 CAST CFTR PTPRC
